Paper: PMC9276680
Source: Rummagene, which extracts columns of genes from supplementary tables. Genes are given as human symbols even where the study used another organism, and not in the table's order.

Column: 41421_2022_397_MOESM3_ESM.xls-KCN_Kera_marker-Supplementary_Table_S3_DEGs_for_different_subclusters_of_CSCs
Caption: changes in keratoconus corneas, we divided CSCs into five subpopulations (C0 to C4, Fig. **3**)  Supplementary Table S3. DEGs for different subclusters of CSCs
Genes (264): AKR1B1, ASNS, RND3, GDF15, CXCL3, TMSB10, VEPH1, NKX3-1, KERA, MT1A, PTGES, CEMIP, NAMPT, SEC24D, KRT17, HILPDA, RIPK2, ANXA1, PPP1R15A, BNIP3, CDK2AP2, ACSL3, LIF, IL32, TNFAIP8, N4BP2, MMP3, JUNB, MMP2, EIF5, MMP10, CYLD, MMP12, CCN2, ARID5B, FBXO32, ZFAND2A, ALDH1L2, TPI1, MT-CO1, HSP90B1, HSPA1A, CAVIN3, HSP90AB1, FBLN5, SOD2, IL6, HSP90AA1, NIBAN1, S100A4, ANKRD37, NMB, CDC6, HSPD1, DNAJB9, AKR1B10, SERPINE2, HSPA8, ASIP, DNAJB1, IL23A, MGLL, COL6A2, G0S2, MAP1B, HMOX1, CCDC85B, CEBPD, TCP1, MT1G, FIBIN, TSC22D1, FKBP14, CXCL1, BHLHE41, GBP1, GBP2, ATF3, CALD1, EHD1, GFPT1, IGFBP4, NFKB1, SAA1, NFKBIZ, SSR3, HDAC9, ZEB1, PDE4B, S100A9, CXCL2, CCL2, ZEB2, DNAJA4, CXCL8, SDF2L1, CYP1B1, UPP1, DDIT3, PDIA6, DDR2, AQP1, UNC5B, NXN, BASP1, HSPA1B, SEL1L, DNAJB4, SMS, ZFHX4, MT-CYB, TWIST1, BIRC3, CYP1A1, MTHFD2L, TRIM25, SLC2A6, IFRD1, CRYAB, CCL26, PGM3, ISG20, SLC16A3, EIF1B, IRF1, NBN, DDIT4, AKR1C1, CCDC71L, ACTG1, FAM162A, HSPA6, TMEM45A, TNFAIP2, CFB, HSPB1, TNFRSF11B, NNMT, CYTL1, PSAT1, ALDH3A1, HERPUD1, MEI1, GADD45G, BTG1, CSTB, TFPI2, CCN1, NUPR1, PPIB, TAF1D, GLRX, GOLGA4, OSER1, RDH10, SLC12A7, COXFA4L2, TNIP1, GCLM, EFNA1, MRPL18, METRNL, FICD, MMP1, VEGFA, COL1A2, HYOU1, NUCLEOLIN, EIF4EBP1, POU2AF2, BAG3, GMPPB, HSPE1, WTAP, GADD45A, NUCB2, MT-CO2, KCNE4, STEAP4, LURAP1L, CALR, CPED1, TNPO1, ERN1, TNFAIP6, SAT1, SLC39A8, PTGS2, SLC25A37, CACYBP, CMKLR2, THBS2, MTHFD2, ERLEC1, CCL20, SQSTM1, CTHRC1, CTSL, HIF1A, ANGPTL7, NRP2, XBP1, CRELD2, DNAJB11, TSPYL2, TLCD1, PHGDH, PDPN, DNAJA1, MANF, MT-ND3, PTX3, NDRG1, LMO4, BEX2, DERL3, FKBP11, MT1E, MT1X, SH3BGRL3, FAM107B, THBS1, CDC42EP3, EGR1, SERP1, TNFAIP3, OSGIN2, BNIP3L, LIMS1, TSLP, SEC11C, MT-ND4, FKBP4, SLC16A7, LIMCH1, SLC3A2, GAPDH, GLUL, TXNRD1, P4HB, DDX21, MGARP, ICAM1, NINJ1, HSPH1, SESN2, IFITM1, CSF3, PNRC1, SLC20A1, HSPA5, CCK, PDIA4, TRIB3, SFPQ, TNFRSF12A, RARRES1, PHLDA2, LSAMP, SLFN5, DNAJC3, INSIG2, CPE, UBB

Column: 41421_2022_397_MOESM5_ESM.xls-sheet1-Unnamed_1
Caption: cell types were identified in Ctrl and KC samples, separately (Supplementary Fig. S10b; Tables S**5**)  Supplementary Table S5. Ligand-receptor pairs identified across cell types of KC samples
Genes (85): PDGFC, VEGFC, FGF18, TNFSF13B, COPA, CD99, GAS6, EFNA4, CD58, SEMA3F, EFNB2, TGFB2, CCL3, C3, CCL22, EFNA5, VEGFB, OSM, CD44, TNFSF10, MDK, IL24, MIF, CSF3, TNFSF15, CCL4, TGFB1, AREG, SIRPA, EFNA1, CSF1, KITLG, SEMA7A, TNFSF9, CXCL2, GDNF, TNFSF12, HGF, WNT3, FAM3C, VEGFA, SEMA3C, NECTIN3, JAG1, WNT4, BMP7, PLXNB2, DLL1, WNT5A, PDGFA, BMP6, GRN, PDGFD, APP, CRLF2, CKLF, WNT7B, NTF3, TGFA, FGFR1, SEMA3A, BMP2, SPP1, BMP4, SEMA4A, IL6, CCL4L2, OXT, SEMA3E, FGF2, CSF2, EGFR, PGF, TNFSF14, CCL5, IL10, TNF, EFNB1, EREG, RPS19, CCL3L1, EPGN, EGF, CD55, NECTIN1

Column: 41421_2022_397_MOESM5_ESM.xls-sheet1-Unnamed_2
Caption: cell types were identified in Ctrl and KC samples, separately (Supplementary Fig. S10b; Tables S**5**)  Supplementary Table S5. Ligand-receptor pairs identified across cell types of KC samples
Genes (88): NRP2, PLXNA2, TNFRSF25, FLT1, TGFBR2, TNFRSF1B, TNFRSF10D, RIPK1, HLA-DPB1, CD44, SLC7A1, EGFR, LRP6, EPHB4, EPHA2, CELSR2, CD40, TGFBR3, MET, NCAM1, SORT1, TNFRSF14, PGRMC2, VSIR, OSMR, HBEGF, NOTCH1, ANTXR1, PLAUR, CXADR, IL6R, NOTCH2, CD47, HLA-C, PILRA, NTRK2, LTBR, ACKR4, NRP1, CD2, NECTIN1, ADGRE5, FZD8, NOTCH3, C5AR1, PLXNC1, NECTIN2, ICAM1, FZD1, TNFRSF12A, LAMP1, TFRC, EPOR, LRP1, SIRPA, PDGFRA, KDR, TGFBR1, TNFRSF10B, FGFRL1, DPP4, TNFRSF1A, C3AR1, PLXND1, EPHA1, FGFR1, CSF1R, NECTIN4, IL10RA, DAG1, FAS, CD46, AXL, FZD7, OXTR, ROR2, PDGFRB, CD74, PLXNA1, SEMA4C, PTPRK, HLA-DPA1, CRLF2, CLEC2D, HRH1, EPHB3, IDE, PTGER4

Column: 41421_2022_397_MOESM7_ESM.xlsx-Sheet1-Supplementary_Table_S7_Information_of_primer_sequences_for_RT-PCR
Caption: the comparative CT method (ΔΔCT). All RT-qPCR primer pairs are listed in Supplementary Table S**7**  Supplementary Table S7. Information of primer sequences for RT-PCR
Genes (6): MMP1, YAP1, MMP3, CTSK, CTSD, GAPDH

Column: 41421_2022_397_MOESM2_ESM.xls-shee1-Supplementary_Table_S2_DEGs_for_different_cell_clusters_of_human_corneas
Caption: Following strict quality control steps and doublet removal, a total of 39,**2**  Supplementary Table S2. DEGs for different cell clusters of human corneas
Genes (263): CXCL8, NDRG1, EREG, THBS4, S100A2, IL1A, KRT3, LAMB3, SPRR1B, IGFBP7, NMB, ECRG4, HS3ST6, CCL20, DAPL1, HLA-DRA, IGFBP4, SCEL, KRT6A, MAL, TSC22D1, IL1B, CLIC3, SERPINF1, LYPD3, LDHA, HSPB1, MALL, KRT17, COL17A1, NECTIN4, CXCL2, AKR1B1, MAL2, HCAR3, ANKRD37, ATP1B3, HOPX, DENND2C, S100A9, KRT12, SDC1, RAB25, NNMT, APOBEC3B, SNCG, CCL4L2, ITGA6, CST3, HILPDA, DUSP2, SAT1, TGM1, AREG, CTSV, CCL3L1, THBS1, EMP3, COXFA4L2, FBLN5, CAV2, HES4, LCP1, GADD45B, PLAC9, CLDN4, GIPC1, TFPI2, IRF6, CXCL1, SOD2, TNFSF15, IL32, TNFAIP6, TACSTD2, MAF, KRT5, STEAP4, ADIRF, MGP, IFITM3, LGALS1, MMP1, C19orf33, DCN, PSCA, HTRA1, CYBA, KRT24, AKR1B10, ALDH1A1, KRT16, LAMC2, TIMP1, IL6, HLA-DRB1, CCN1, CYSTM1, JPT1, ID3, PTGDS, AKR1C2, WNT5A, C6orf132, SPRR1A, HSPA5, SOD3, SLC39A14, CCL2, FAM25A, PPDPF, F2RL1, IGFBP3, DDIT4, BCL2A1, SERPINB2, PITX1, EGLN3, SPRR3, CD74, TNFAIP2, CEMIP, GPRC5A, ABI3BP, ADM, CREG1, LGALS3, TMEM45A, NINJ1, CDSN, EMP1, SLPI, DSP, SFN, COL12A1, MARCKSL1, CD24, GALNT3, CAV1, SPP1, CD44, GNG11, SQSTM1, KRT19, CSTB, CXCL5, HSD11B1, CLDN1, LGALS7, S100A16, CCL4, CRCT1, BHLHE40, DUSP5, C11orf96, CNFN, KERA, MMP12, CITED4, MSMB, DUSP1, RPS27L, ITGA2, HMOX1, CDCP1, TXNRD1, INHBA, TPD52, IL23A, S100A14, SPINK7, RNF39, KRT23, TMEM158, ECM1, SELENOM, PHLDA2, ANXA5, ALDH1A3, KRT13, COXFA4L3, HBEGF, DSC3, CRTAC1, IL10, SRGN, FCER1G, KRT14, ITGBL1, SAMSN1, CLIC1, GLTP, UPK1B, SERPINE2, TYROBP, CES1, GGCT, IL33R, LGALSL, CSRP2, PLEK, IER3, CXCL3, MS4A7, PLAU, MMP3, GPR183, DNAJB1, CCL3, SPINT2, LYZ, AKR1C1, VIM, TNFRSF1B, RARRES1, LUM, SAA1, LYPD2, G0S2, CFH, PTX3, NFKBIA, CSTA, KRT78, IL24, SERPINB5, TNFRSF11B, PTPN13, BNIP3, EZR, CCR7, NUPR1, MUC21, CDKN1C, ZNF431, APOBEC3A, VDAC2, KCNMA1, C12orf75, AKR1C3, MYL12B, TSTD1, CD83, TMEM40, CTSL, PTGR1, MMP2, ISG20, PLAUR, LGALS7B, PRRX1, COL6A2, APOD, MPZL2, MUC22, IDO1, MT2A, MUC16, CEBPD, CXCL14, FABP5, SPRR2A, CD14

Column: 41421_2022_397_MOESM6_ESM.xls-sheet1-Unnamed_1
Caption: types were identified in Ctrl and KC samples, separately (Supplementary Fig. S10b; Tables S5, S**6**)  Supplementary Table S6. Ligand-receptor pairs identified across cell types of Ctrl samples
Genes (106): MIF, CXCL2, FGFR3, TNFSF12, VEGFC, TIMP1, FGF10, EFNB1, PDGFD, FGFR2, CSF1, TNFSF14, CD99, TGFB1, WNT5A, SIRPA, NECTIN3, TGFB2, KITLG, HLA-DPB1, CKLF, PDGFA, SEMA3E, EREG, ANXA1, ADGRL1, C3, NRG1, IL16, JAG1, LIF, SEMA3A, DLL1, TNF, IL1B, IL1RN, CD55, WNT3, PLXNB2, GDNF, PDGFC, CD226, IL1A, CCL5, EFNA1, CCL3L1, SPP1, EFNB2, OSM, PROS1, BMP7, PTN, GAS6, TSLP, SEMA3C, GAL, MDK, WNT7B, RPS19, TNFSF10, CCL4, VEGFA, PGF, BMP6, CCL26, NTF3, EGF, AREG, NECTIN1, SEMA3F, GDF11, TGFA, FGF1, FGFR1, TNFSF9, INHBA, OXT, EFNA5, CCL4L2, FGF2, VEGFB, IL24, SEMA7A, COPA, IL6, GRN, WNT4, CSF2, SEMA4A, CD44, EPGN, TNFSF15, IL10, APP, CCL22, HGF, CRLF2, BMP4, EGFR, FAM3C, EFNA4, CCL3, PDGFB, BMP2, NAMPT, ERBB3

Column: 41421_2022_397_MOESM6_ESM.xls-sheet1-Unnamed_2
Caption: types were identified in Ctrl and KC samples, separately (Supplementary Fig. S10b; Tables S5, S**6**)  Supplementary Table S6. Ligand-receptor pairs identified across cell types of Ctrl samples
Genes (107): ANTXR1, TNFRSF1A, FZD7, LRP1, CD83, KDR, CD74, CD47, PLXNA1, TNFRSF10A, LSR, CD44, HLA-C, EPHB3, NRP1, TGFBR2, NOTCH2, NECTIN4, OSMR, NECTIN1, PLXNC1, FGFR3, SLAMF1, CRLF2, IL6R, FPR1, FGFR1, ACKR4, PLXND1, SLC7A1, C5AR1, DAG1, TNFRSF10D, CLEC2D, TNFRSF10B, FZD6, EPOR, LIFR, FAS, ICAM1, LGR4, EPHA2, HLA-DPA1, RIPK1, ADGRE5, TNFRSF25, PTPRK, SEMA4D, IL13RA2, EGFR, OXTR, NETO2, BMPR1A, FLT1, FGFRL1, HRH1, ROR2, C3AR1, IDE, SORL1, PDGFRB, SIRPA, PTGER4, VSIR, NRP2, FGFR2, FZD8, TGFBR3, IL1R1, LAMP1, PTPRS, SORT1, PILRA, NTRK2, CELSR2, PGRMC2, NRG1, ADRB2, TNFRSF12A, MET, NOTCH1, AXL, XPR1, LRP6, CCR1, EPHA1, PLAUR, DPP4, NCAM1, IL20RA, FZD3, HBEGF, CXADR, GRIN2A, TNFRSF14, CCR5, ADGRV1, PDGFRA, LTBR, CSF2RA, TNFRSF1B, TGFBR1, PLXNB2, NECTIN2, NOTCH3, FZD1, CD46

Column: 41421_2022_397_MOESM4_ESM.xls-sheet1-Supplementary_Table_S4_DEGs_for_different_subtypes_of_CECs
Caption: (Supplementary Fig. S6a, b). Well-known specific markers, such as GJA1 for corneal basal cells (CBCs)6**4**  MATERIAL Supplementary Table S4. DEGs for different subtypes of CECs
Genes (297): ARL4D, PLAAT2, EIF4EBP1, POF1B, SOD1, UBB, PCBP1, KCNMA1, CAV2, C11orf96, SEMA4B, EGLN3, MUC22, COX7A1, TIMP2, CLIC1, MRPL33, PKP3, EMP1, FAM25A, CEACAM6, RHOD, LCN2, LMO7, SDC4, CTSD, IGFBP2, HCAR3, PRSS27, SLC25A37, TMEM45B, TUBB, MUC15, ZFAND5, IRF6, VSIR, PLBD1, FAM107B, RASGEF1B, YBX1, LAMA3, QSOX1, KLK7, TMEM106B, PHACTR2, VGLL1, CITED2, POLR2J3, TPRG1, YOD1, SLK, TMEM40, PRSS22, IL1RN, DUSP5, SDCBP2, ZFAND6, NDRG2, CAPN2, HOPX, ANXA5, CSTB, TACC1, HM13, GLTP, MACC1, MYO6, SPRR3, SASH1, ST3GAL4, MUC16, SPARC, MSMB, PSCA, CD44, CALM1, ANKRD13A, PTMS, IER3, BHLHE40, SERPINB5, PFDN2, DMKN, SPNS2, CYSTM1, ZNF185, TALDO1, EMP3, FHL2, PTPN13, HSPA5, CRCT1, MAL, CXCL14, PHLDA1, BICDL2, MMP10, PTER, S100A10, MAF, ACOX1, KIF1C, CAPN1, CRABP2, CLIC3, SLC6A8, CRTAC1, ENO1, SPINK7, LITAF, LGALS7B, H1-0, KRT80, ITM2B, KRT24, COL17A1, SCARB2, SERPINB2, GNE, LAMC2, UPK1B, HMGB1, NDUFB11, NCCRP1, TGFBI, OSBPL1A, SPINT1, KRT12, IGFBP6, GPAT3, GJB6, NDRG1, BASP1, PPL, EVPL, LAMB3, SPRR2A, ITGB8, TMEM158, RNF223, PNRC1, HSPB8, ADGRF1, KRT14, CD24, MARCKSL1, EPHA2, CDH3, IFITM3, LGALS7, IER5, SLPI, PSMA7, CYSRT1, CLU, KRT6A, MT1X, S100A6, KCNN4, LGALS3, GGCT, HSP90AB1, MRPS6, SH3D19, PKM, SLC7A8, CDSN, IL33R, SLC44A2, C6orf132, FOS, KRT78, TRIM16, GNA15, WEE1, DDIT4, PRSS8, KRT17, SLC2A1, AKR1C1, KAT2B, HES4, ALDH3A1, RIOK3, SULT2B1, FABP5, RNF39, PPP1CB, LYPD2, KRT23, MALL, ITGA6, CTSV, PLAUR, RLIG1, MPZL3, CUL4B, CST6, ANXA11, RANBP9, IFI27, GJB4, P4HA1, CMAS, SBSN, APP, ALDH1A3, CIB1, PPDPF, IGFBP7, OVOL1, ITSN2, PERP, TIMP1, TAGLN2, NIBAN2, S100A2, GABARAPL2, CNFN, SNCG, KLK5, TTC9, KLK11, MYEOV, USP12, GDPD3, THBS1, SMIM5, EPS8L1, KRT19, HSPH1, CXXC5, CKB, GAPDH, FDPS, SPRR2D, HS3ST6, CITED4, CAV1, PLAU, FST, TMSB10, FAM3D, GOLM1, FOSL2, PFN1, C12orf75, HSPD1, TMEM79, TMEM54, ECM1, CALML5, OCIAD2, ADIRF, LDHA, KRT13, RBMS1, ANKRD37, RAN, ITGB1, SCEL, FLNC, DHRS9, CRYAB, GGT6, HLA-G, IL36RN, PAX6, SPRR1A, ASPG, AGR2, WASL, LGALS1, GPX4, CSTA, PRNP, STN1, PITX1, CRIPT, MUC21, PTMA, PMP22, LPIN1, HSPE1, TKT, A2ML1, GJA1, GSTO1, SPRR1B, PRDM1, KRT3, PRSS3, REEP3, SLC39A14, MYH14, PDLIM1, VEGFA
